Paper: PMC9382191
Gene lists read by software from the paper's tables and supplementary files (Rummagene). Names were converted to human gene symbols, whatever the organism studied; row order is not kept.

Column: Table12.xlsx-Table_S12_Correlation_analysis-Unnamed_0
Caption: Click here for additional data file
Genes (16): CD74 CSMD3 EGFR FGFR2 GPC5 KDR MB21D2 NFE2L2 NKX2-1 NRG1 PTPRD PTPRT ROS1 SLC34A2 SOX2 USP44
